Paper: PMC5274717 (part 1 of 3)
Source: Rummagene, which extracts columns of genes from supplementary tables. Genes are given as human symbols even where the study used another organism, and not in the table's order.

Column: NIHMS843601-supplement-Table_S4.xlsx-300_most_divergent-Gene
Caption: genes except one showed the same increased mRNA expression associated with decreased protein expression (**Table S4**)
Genes (299): ABCF1, ACAP2, ACIN1, ADD3, ADNP, AIDA, ANKHD1, ANKZF1, ANP32E, AP2A2, AP3D1, ARFGEF2, ARID1A, ARID2, ASCC3, ATP6AP2, ATP6V0A1, ATP6V0D1, ATXN2L, BAG6, BCL10, BIRC6, BLOC1S1, BOD1L1, BPTF, BRAP, BRD2, BRD4, BRD8, BTAF1, CAPN1, CAPZA2, CCAR1, CCDC47, CCDC9, CCNL2, CCNT1, CDC27, CDC73, CDK12, CDK13, CELF1, CHD8, CLASP1, CLCN7, CLPB, CLPTM1, COG3, COG4, COPG1, CPSF2, CREBBP, CRKL, CTCF, CTSB, CUL5, CUX1, DCP1A, DDB1, DDX17, DDX3X, DDX42, DDX5, DDX52, DDX6, DHX16, DHX38, DHX8, DHX9, DPP9, DYNC1LI2, EHD1, EIF4G1, ELF2, ELOA, EMC3, EP300, EXOSC9, FAM120B, FASTKD5, FHIP2A, FMR1, FRYL, FXR2, G6PD, GAK, GALNT10, GATAD2B, GBF1, GGA3, GIGYF2, GOLGA2, GOSR2, GPATCH8, GSE1, GSK3A, GSK3B, GTF3C5, HCCS, HDAC6, HDLBP, HERC1, HGS, HK1, HUWE1, IGF2BP2, IK, IKBKG, INTS6, IREB2, IRF2BP2, ITCH, KAT7, KATNA1, KDM2A, KDM3B, KHDC4, KIDINS220, KLC1, KLC4, KRI1, LARP1, LARP4, LARP4B, LGALS8, MACO1, MAN2A1, MAP1S, MAP2K7, MAP3K20, MAPK1IP1L, MBD1, MED1, MFN2, MIA3, MIDEAS, MKLN1, MORC3, NAA50, NAPA, NAPG, NDE1, NFKBIB, NIPBL, NPLOC4, NRDC, NUMA1, NUP153, NUP214, NUP58, NUP98, NXF1, OGDH, OGT, OSBPL11, OXSR1, PAFAH1B1, PAPOLA, PCBP1, PCF11, PCYT1B, PHF3, PHIP, PIK3R1, PIP4K2C, PITPNA, PJA2, PLEKHF2, PLOD3, POGZ, POLR2A, PPM1A, PPP1CA, PPP4R2, PPP4R3A, PPP6R1, PPP6R2, PSMC4, PSMD1, PSMD11, PSMD2, PSMD6, PSME4, PTMS, QKI, QRICH1, RABGAP1, RANBP2, RAP1A, RB1, RBBP5, RBBP6, RBM27, RBM39, RBM5, RCOR1, REL, RELA, RETREG3, RFC3, RFX1, RHOT2, RNF126, RNF214, RNF40, RPRD2, RSBN1, RSF1, RSRC2, SAFB, SAFB2, SAR1A, SART1, SART3, SCAF1, SCAF11, SCAF8, SCYL1, SCYL2, SEC16A, SERPING1, SF3A1, SF3B1, SFSWAP, SH3GL1, SIDT2, SIRT1, SKIC2, SLAIN2, SNW1, SON, SP1, SPAG9, SPEN, SRCAP, SRP54, SRSF11, SRSF5, STAG2, STAM, STAT5B, STAU1, STRN, STRN4, SUGP1, SUPT6H, SYNRG, TAF6, TDRKH, TFIP11, THOC2, THRAP3, TIMM29, TMF1, TNRC6B, TOP1, TPP1, TRAFD1, TRAPPC8, TRIP11, TUBB1, TUBB4B, TUBGCP2, TUT7, TWF1, UBE2O, UBE3A, UBE4A, UBE4B, UBQLN1, UBR4, UBXN4, UNC45A, UPF2, USP19, USP7, USP8, VCP, VRK3, VTI1A, WAC, WBP4, WIZ, XAB2, XPC, XRN1, YTHDC1, ZC3H11A, ZC3H13, ZC3HAV1, ZCCHC8, ZEB2, ZFR, ZGPAT, ZMYND8, ZNF148, ZNF326, ZNF638, ZZEF1

Column: NIHMS843601-supplement-Table_S3.xlsx-ANOVA_positive-Gene_names
Caption: As expected, most differentially expressed proteins decreased during erythroid differentiation (see Figure S4 and **Table S3**)
Genes (2414): AACS, AAMP, AAR2, AARS1, AARS2, AASDHPPT, AATF, ABCC1, ABCC4, ABCD3, ABCE1, ABCF1, ABCF2, ABCF3, ABHD11, ABHD14B, ABI1, ABR, ABT1, ACAA1, ACACA, ACAD9, ACADM, ACAP1, ACAP2, ACAT1, ACAT2, ACBD3, ACIN1, ACLY, ACO1, ACOT9, ACSL3, ACSL5, ACSS1, ACSS2, ACTG1, ACTL6A, ACTN1, ACTR10, ACTR2, ACTR3, ADA, ADAM10, ADAR, ADD2, ADD3, ADH5, ADI1, ADK, ADNP, ADSL, ADSS2, AFG3L2, AGAP2, AGFG2, AGK, AGL, AGPAT5, AHNAK, AHSA1, AHSP, AIF1, AIFM1, AIP, AK1, AK2, AK3, AKAP1, AKAP8, AKR1A1, AKR1B1, ALAS2, ALDH16A1, ALDH18A1, ALDH2, ALDH9A1, ALDOA, ALG1, ALG5, AMPD2, ANAPC1, ANAPC2, ANAPC4, ANKMY2, ANKRD27, ANKRD28, ANLN, ANP32A, ANP32B, ANPEP, ANXA1, ANXA11, ANXA4, ANXA5, ANXA7, AP1B1, AP1G1, AP1G2, AP1M1, AP1S1, AP2A2, AP2B1, AP3B1, AP3D1, AP3S1, APBB1IP, APEX1, API5, APLP2, APMAP, APOB, APOBEC3C, APOBR, APOD, APOE, APRT, AQR, ARAF, ARAP1, ARCN1, ARF5, ARFGAP2, ARFGEF1, ARFIP1, ARFIP2, ARG1, ARG2, ARGLU1, ARHGAP1, ARHGAP15, ARHGAP17, ARHGAP18, ARHGAP4, ARHGAP45, ARHGDIA, ARHGDIB, ARHGEF1, ARHGEF2, ARHGEF6, ARID1A, ARID2, ARIH1, ARL4A, ARL6IP4, ARL6IP5, ARMC1, ARMC6, ARPC1B, ARPC2, ARPC3, ARPC5, ARPC5L, ARPP19, ARRB1, ARV1, ASCC3, ASL, ASMTL, ATAD3A, ATF7IP, ATG3, ATG4C, ATIC, ATM, ATOX1, ATP13A1, ATP1A1, ATP1B3, ATP2A2, ATP2A3, ATP2C1, ATP5F1A, ATP5F1C, ATP5F1D, ATP5IF1, ATP5ME, ATP5MG, ATP5PB, ATP5PD, ATP5PO, ATP6V0A2, ATP6V1B2, ATP6V1C1, ATP6V1E1, ATXN10, ATXN2, ATXN2L, ATXN7L3B, AUP1, AVEN, AVL9, B2M, BABAM1, BABAM2, BAG1, BAG2, BAG3, BAG5, BASP1, BAX, BAZ1A, BAZ1B, BCAM, BCAP29, BCAP31, BCAS2, BCAT1, BCCIP, BCKDHA, BCKDHB, BCL10, BCL2L13, BCLAF1, BCS1L, BDH2, BICD2, BIN2, BLMH, BLVRA, BLVRB, BMS1, BNIP1, BNIP3L, BOP1, BORCS5, BPGM, BRCC3, BRD3, BRD4, BRI3BP, BRIX1, BRK1, BSDC1, BTK, BUB3, BUD31, BYSL, BZW1, BZW2, C12orf43, C1orf198, C8orf33, C9orf78, CA1, CAB39, CACYBP, CAD, CALR, CALU, CAMKMT, CAND1, CANX, CAP1, CAPG, CAPN1, CAPNS1, CAPRIN1, CAPZB, CARD9, CARS2, CASP3, CASP6, CAVIN1, CAVIN2, CBFA2T3, CBR1, CBR4, CBS, CBX3, CCAR1, CCAR2, CCDC124, CCDC47, CCDC51, CCDC6, CCDC71L, CCDC88A, CCDC88C, CCDC9, CCDC93, CCNB1, CCNDBP1, CCNT1, CCT2, CCT3, CCT4, CCT5, CCT6A, CCT7, CCT8, CD44, CD47, CD74, CD82, CDC123, CDC16, CDC23, CDC37, CDC42, CDC50A, CDC5L, CDC73, CDCA5, CDK12, CDK17, CDK6, CDK7, CDK9, CDKN2AIP, CDS2, CEBPZ, CELF1, CELF2, CENPC, CEP131, CEP170, CEP41, CEP85, CERT1, CETN2, CFAP20, CFDP1, CFL1, CGGBP1, CHAF1B, CHAMP1, CHCHD3, CHD1, CHD1L, CHD4, CHD7, CHEK1, CHERP, CHID1, CHLSN, CHMP4A, CHMP4B, CHMP5, CHMP7, CHORDC1, CIAPIN1, CIRBP, CISD1, CISD2, CKAP5, CLASP1, CLASP2, CLCN7, CLDND1, CLIC1, CLINT1, CLP1, CLPB, CLPTM1, CLPTM1L, CLPX, CLTA, CLTB, CLU, CLUH, CMBL, CMPK1, CMSS1, CMTM6, CMTR1, CNBP, CNDP2, CNN2, CNOT1, CNOT10, CNOT12, CNOT6L, CNOT9, CNP, CNPY2, CNPY3, CNRIP1, COA3, COA6, COA7, COASY, COG4, COIL, COLGALT1, COMMD1, COMMD10, COMMD9, COPA, COPG1, COPG2, COPS3, COPS4, COPS5, COPS7B, COPZ1, COQ8A, COQ9, CORO1A, CORO1B, CORO1C, CORO7, COTL1, COX4I1, COX5A, COX5B, COX6B1, COX6C, COXFA4, CPNE1, CPNE3, CPPED1, CPSF1, CPSF6, CPT1A, CPT2, CRBN, CRNKL1, CRYZ, CS, CSDE1, CSK, CSNK1A1, CST3, CST7, CSTF2, CSTF3, CTBP2, CTDP1, CTNNA1, CTNNBL1, CTPS1, CTR9, CTSB, CTSD, CTSH, CTSS, CTTN, CTTNBP2, CUL1, CUL2, CUL3, CUL4A, CUL4B, CUL5, CWC22, CWC25, CWF19L1, CXXC1, CYB5B, CYB5R3, CYB5R4, CYP51A1, CYRIB, DAD1, DAP3, DARS1, DAZAP1, DBN1, DBNL, DBR1, DCP1B, DCPS, DCTPP1, DCUN1D1, DCUN1D5, DDA1, DDAH2, DDB1, DDOST, DDRGK1, DDX1, DDX10, DDX18, DDX20, DDX21, DDX23, DDX24, DDX27, DDX28, DDX31, DDX39B, DDX3X, DDX41, DDX42, DDX46, DDX47, DDX5, DDX50, DDX52, DDX54, DDX55, DDX56, DDX60, DECR1, DEF6, DENND2D, DENND4C, DENR, DHCR7, DHPS, DHRS1, DHX15, DHX16, DHX29, DHX30, DHX33, DHX36, DHX37, DHX38, DHX57, DHX9, DIAPH1, DIDO1, DIMT1, DIP2B, DIS3, DKC1, DLAT, DLD, DLST, DMTN, DNAJA1, DNAJA2, DNAJA3, DNAJB1, DNAJB12, DNAJB6, DNAJC10, DNAJC19, DNAJC2, DNAJC21, DNAJC3, DNAJC7, DNAJC8, DNM1L, DNMT1, DNTTIP2, DOCK11, DOCK2, DOCK8, DOT1L, DPF2, DPP3, DPP9, DPYSL2, DRG1, DRG2, DSTN, DTD1, DTNBP1, DTWD1, DTYMK, DUS2, DUS3L, DUSP23, DUSP3, DUT, DYNC1H1, DYNC1I2, DYNC1LI2, DYNLL1, DYNLL2, EARS2, EBNA1BP2, ECE1, ECHDC1, ECHS1, ECT2, EDC4, EDF1, EED, EEF1B2, EEF1D, EEF1G, EEF2, EEF2K, EEFSEC, EFHD2, EGR1, EHD4, EHMT2, EIF2A, EIF2AK1, EIF2AK2, EIF2B2, EIF2B4, EIF2S1, EIF2S2, EIF3A, EIF3B, EIF3E, EIF3G, EIF3I, EIF3J, EIF3L, EIF4A1, EIF4A3, EIF4B, EIF4ENIF1, EIF4G1, EIF4G2, EIF4G3, EIF4H, EIF5, EIF5B, EIF6, ELAC2, ELAVL1, ELF2, ELL, ELMO1, ELOA, ELOC, ELP2, EMC1, EMC10, EMC4, EMC8, EMD, EMG1, ENG, ENO1, ENSA, EPB41L2, EPB42, EPHX1, EPRS1, ERAL1, ERBIN, ERC1, ERCC6L, ERGIC1, ERH, ERLIN1, ERMP1, ERO1A, ERP29, ERP44, ESAM, ESD, ESF1, ESPL1, ESYT1, ETF1, ETFA, ETFB, ETFDH, ETHE1, ETNK1, EXD2, EXOC1, EXOC4, EXOSC10, EXOSC3, EXOSC4, EXOSC6, EXOSC7, EXOSC8, EZR, F11R, F13A1, FABP5, FADS1, FADS2, FAF1, FAF2, FAH, FAM114A2, FAM120A, FAM3C, FAM76B, FANCD2, FANCI, FAR1, FARSA, FARSB, FASN, FASTKD2, FASTKD4, FASTKD5, FBL, FBLL1, FBXL6, FBXO22, FDFT1, FDPS, FDXR, FERMT3, FGD3, FH, FHL2, FHL3, FHOD1, FKBP1A, FKBP3, FKBP4, FKBP5, FLII, FLNA, FLNB, FLOT2, FLYWCH2, FMNL1, FMR1, FN3K, FNBP1, FNBP4, FNTA, FOCAD, FSCN1, FTO, FTSJ1, FTSJ3, FUBP1, FXR1, FYB1, G3BP1, G3BP2, G6PD, GABPA, GADD45GIP1, GAK, GALE, GALK1, GALM, GALNT10, GALNT2, GALNT7, GANAB, GAPDH, GAPDHS, GART, GATA2, GATAD2A, GATB, GATC, GATD3, GBE1, GCC2, GCN1, GCSAML, GDAP1, GDI1, GDI2, GEMIN2, GEMIN4, GEMIN5, GFM1, GGA1, GGA2, GGCT, GGH, GHDC, GIPC1, GIT1, GIT2, GLE1, GLG1, GLMN, GLOD4, GLRX, GLRX3, GLS, GLUL, GLYR1, GMFB, GMFG, GMIP, GMPR, GMPR2, GMPS, GNAI2, GNAI3, GNB1, GNG5, GNL1, GNL2, GNL3, GNL3L, GNPAT, GNS, GOLGA5, GOLGB1, GOLIM4, GOLPH3, GOLT1B, GOPC, GOT2, GPATCH4, GPATCH8, GPCPD1, GPD1L, GPD2, GPHN, GPI, GPN1, GPX1, GRAMD4, GRAP2, GRB2, GRHPR, GRIPAP1, GRPEL1, GRSF1, GRWD1, GSN, GSTK1, GSTM3, GSTO1, GSTP1, GTF2F2, GTF2H1, GTF2H3, GTF2I, GTF3C1, GTF3C4, GTPBP10, GTPBP4, H1-0, HACD3, HACL2, HADH, HADHA, HADHB, HAGH, HARS1, HARS2, HBA1, HBB, HBD, HBE1, HBM, HBS1L, HCCS, HCLS1, HDAC7, HDDC2, HDDC3, HDGFL2, HDHD3, HDLBP, HEATR1, HEATR3, HEATR5B, HEBP1, HECTD3, HEMGN, HERC4, HEXA, HEXB, HGH1, HGS, HIBCH, HINT1, HINT3, HK1, HK2, HLA-E, HLTF, HM13, HMBS, HMGA1, HMGB3, HMGCL, HMGCS1, HMGN1, HMGN5, HMOX2, HNRNPA0, HNRNPA2B1, HNRNPA3, HNRNPC, HNRNPD, HNRNPDL, HNRNPK, HNRNPL, HNRNPM, HNRNPU, HP1BP3, HPF1, HPGD, HPRT1, HPS6, HS2ST1, HSD17B11, HSD17B12, HSD17B8, HSDL2, HSP90AA1, HSP90AB1, HSP90B1, HSPA14, HSPA1A, HSPA4, HSPA4L, HSPA5, HSPA8, HSPA9, HSPB1, HSPD1, HSPE1, HSPG2, HSPH1, HTATSF1, HUWE1, HYOU1, HYPK, IARS2, ICA1, ICAM2, ICAM3, IDE, IDH1, IDH3A, IDH3B, IDI1, IFI16, IFI35, IGF2BP1, IGF2BP3, IGF2R, IK, IKBIP, IKBKB, IKZF1, IL18, ILF3, ILK, IMMT, IMP4, IMPA1, IMPA2, IMPDH1, IMPDH2, INF2, INPP5D, INTS1, INTS12, INTS13, INTS14, INTS7, IPO11, IPO4, IPO7, IPO8, IQGAP1, IQGAP2, IRF6, ISCU, ISG20, ISOC1, IST1, ISYNA1, ITGA4, ITGA6, ITGB1, ITGB2, ITGB3, ITIH4, ITPA, ITPR1, ITPR2, IVD, IWS1, JAGN1, JUP, KARS1, KAT2B, KAT8, KBTBD4, KCNAB2, KCTD9, KDM3B, KEAP1, KHDRBS1, KHSRP, KIAA1143, KIF13B, KIF15, KIF2A, KIF5B, KIT, KLC1, KLF13, KLF16, KNOP1, KPNA1, KPNA4, KPNB1, KRI1, KRR1, KSR1, KTN1, KYAT3, LAMP1, LAMTOR1, LAP3, LAPTM5, LARP1, LARP4, LARP4B, LARS1, LARS2, LASP1, LBR, LCP1, LCP2, LDHA, LDHB, LDLR, LDLRAP1, LEMD2, LEO1, LEPR, LEPROTL1, LETM1, LGALS1, LGALS3, LGALS8, LGALSL, LHPP, LIG1, LIG3, LIMD1, LIMD2, LMAN1, LMAN2, LMF2, LMNA, LMNB1, LMNB2, LNPEP, LONP1, LPCAT2, LRBA, LRCH3, LRCH4, LRPPRC, LRR1, LRRC41, LRRC47, LRRC59, LRRFIP1, LRRFIP2, LRWD1, LSG1, LSM6, LSM8, LSS, LTA4H, LTV1, LUC7L, LUC7L3, LUZP1, LYAR, LYN, LYPLA1, LYPLA2, LZIC, M6PR, MACF1, MACROH2A2, MAD1L1, MAD2L1, MAGED2, MAGT1, MAK16, MALSU1, MAN2A1, MAN2B1, MANF, MAP1S, MAP2K1, MAP2K2, MAP2K7, MAP4, MAP7D1, MAPK1, MAPK14, MAPKAPK3, MAPRE1, MAPRE2, MARCKS, MARCKSL1, MARK2, MATR3, MAX, MBD1, MBD2, MBD3, MBNL1, MBOAT7, MCAT, MCCC1, MCCC2, MCM3, MCM4, MCM5, MCM6, MCM7, MCRIP1, MCTS1, MCU, MDH1, MDH2, MDN1, ME2, MED1, MED16, MED4, MEMO1, MEN1, MEPCE, MESD, METTL1, METTL13, METTL14, METTL15, METTL16, METTL3, MFN1, MFN2, MGMT, MGST2, MIA3, MICALL2, MICU1, MIDEAS, MIEN1, MIER1, MIMS1, MLEC, MLH1, MLKL, MLST8, MMAB, MMRN1, MMS19, MORF4L2, MOV10, MPHOSPH10, MPHOSPH6, MPI, MPST, MRGBP, MRI1, MRM1, MRM3, MRPL1, MRPL11, MRPL12, MRPL17, MRPL18, MRPL19, MRPL2, MRPL20, MRPL21, MRPL22, MRPL24, MRPL3, MRPL34, MRPL37, MRPL38, MRPL39, MRPL41, MRPL44, MRPL45, MRPL46, MRPL47, MRPL48, MRPL50, MRPL53, MRPL58, MRPL9, MRPS10, MRPS15, MRPS18A, MRPS18B, MRPS2, MRPS22, MRPS23, MRPS24, MRPS25, MRPS26, MRPS27, MRPS30, MRPS31, MRPS33, MRPS34, MRPS35, MRPS5, MRPS6, MRPS7, MRPS9, MRRF, MRTO4, MSH2, MSH3, MSH6, MSN, MSTO1, MT-CO2, MTA1, MTA2, MTDH, MTHFD1, MTHFD1L, MTHFD2, MTHFR, MTIF2, MTMR14, MTO1, MTPAP, MTPN, MTR, MTRES1, MTREX, MTSS1, MTX1, MVD, MYBBP1A, MYCBP, MYCBP2, MYDGF, MYG1, MYH10, MYH9, MYO1G, NAA10, NAA15, NAA25, NAA30, NAA50, NACC1, NADK2, NADSYN1, NAE1, NAGA, NAPEPLD, NASP, NAT10, NATD1, NBAS, NBEAL2, NBN, NCAPH, NCBP1, NCBP2, NCBP3, NCDN, NCEH1, NCF4, NCK1, NCKAP1L, NCLN, NCOA5, NCOR1, NCSTN, NDC1, NDE1, NDUFA10, NDUFA12, NDUFA3, NDUFA5, NDUFA7, NDUFA8, NDUFAB1, NDUFAF1, NDUFAF2, NDUFAF4, NDUFAF7, NDUFB10, NDUFB11, NDUFB5, NDUFB6, NDUFB7, NDUFS1, NDUFS5, NDUFS6, NDUFV1, NDUFV2, NEDD4, NELFA, NELFB, NELFE, NEMF, NF2, NFATC1, NFATC2, NFKB1, NFKB2, NFS1, NFU1, NGDN, NHERF1, NHLRC2, NIBAN1, NIBAN2, NIPSNAP2, NIT2, NKRF, NLE1, NLN, NMD3, NME6, NMI, NMNAT3, NNT, NOA1, NOB1, NOC2L, NOC4L, NOL10, NOL11, NOL12, NOL6, NOL8, NOLC1, NOM1, NONO, NOP14, NOP16, NOP2, NOP53, NOP56, NOP58, NOP9, NOSIP, NPC2, NPEPPS, NPLOC4, NPM1, NRDC, NSD3, NSDHL, NSF, NSMCE3, NSUN2, NSUN6, NT5C2, NT5C3A, NT5DC1, NUBP1, NUCKS1, NUCLEOLIN, NUDC, NUDCD1, NUDCD2, NUDT16L1, NUDT2, NUDT3, NUDT5, NUF2, NUMA1, NUP133, NUP153, NUP155, NUP160, NUP188, NUP205, NUP210, NUP214, NUP37, NUP50, NUP58, NUP85, NUP93, NUP98, NUSAP1, NUTF2, NXF1, OARD1, OCIAD1, OCIAD2, OGDH, OGFOD2, OGFR, OGT, OLA1, OPA1, OPTN, ORC2, ORC4, ORC5, OSBP, OSBP2, OSBPL9, OSGEP, OTUB1, OXA1L, OXCT1, P3H1, P4HA1, P4HB, PA2G4, PABPC4, PACS1, PACSIN2, PAF1, PAFAH1B1, PAFAH1B2, PAFAH1B3, PAICS, PAIP1, PAK1IP1, PAK2, PALM2AKAP2, PAPSS1, PARK7, PARN, PARP1, PARP4, PARVG, PBDC1, PBRM1, PCBP1, PCID2, PCLAF, PCM1, PCMT1, PCNA, PCNP, PCYT1A, PCYT1B, PCYT2, PDCD10, PDCD11, PDCD4, PDCD5, PDCD6IP, PDCL3, PDHA1, PDHB, PDHX, PDIA3, PDIA4, PDIA5, PDIA6, PDK3, PDLIM1, PDLIM5, PDS5A, PDS5B, PDXDC1, PDZD8, PEA15, PEBP1, PECAM1, PEF1, PELO, PEPD, PES1, PEX11B, PEX11G, PFAS, PFDN1, PFDN2, PFDN5, PFDN6, PFKFB2, PFKL, PFKP, PFN1, PGAM1, PGAM5, PGD, PGK1, PGM1, PGM2, PGP, PGRMC1, PHB1, PHB2, PHF3, PHF5A, PHF6, PHGDH, PHOSPHO1, PIGK, PIGQ, PIGU, PIH1D1, PIK3AP1, PIK3C3, PINX1, PIP4K2A, PIP4K2B, PIR, PITPNB, PITRM1, PJA2, PKM, PKN1, PLA2G4A, PLAA, PLBD2, PLCB2, PLCG2, PLD3, PLEC, PLEK, PLGRKT, PLIN2, PLIN3, PLK1, PLOD1, PLOD3, PLPBP, PLRG1, PM20D2, PML, PMM2, PMPCA, PMPCB, PMVK, PNKP, PNMT, PNN, PNO1, PNPO, PNPT1, POGLUT2, POGZ, POLA1, POLD1, POLD3, POLDIP2, POLR1A, POLR1B, POLR1C, POLR1E, POLR1F, POLR2A, POLR2B, POLR2D, POLR2E, POLR2H, POLR3A, POLR3B, POLR3D, POR, PPA1, PPA2, PPAN, PPAT, PPCS, PPIA, PPIB, PPID, PPIF, PPIG, PPIH, PPIL2, PPM1A, PPM1F, PPM1G, PPP1CA, PPP1CC, PPP1R12A, PPP1R7, PPP1R8, PPP1R9B, PPP2R1A, PPP2R5C, PPP3CA, PPP4R1, PPP4R2, PPP4R3A, PPP4R3B, PPP5C, PPP6R1, PPT1, PPWD1, PRCP, PRDX1, PRDX2, PRDX3, PRDX4, PRDX6, PREP, PRIM2, PRKAG1, PRKAR1A, PRKAR2A, PRKAR2B, PRKCB, PRKCQ, PRKCSH, PRKD2, PRKDC, PRKRA, PRMT1, PRMT3, PRMT5, PRP4K, PRPF19, PRPF3, PRPF31, PRPF4, PRPF40A, PRPF6, PRPF8, PRPS1, PRPSAP1, PRPSAP2, PRRC2A, PRRC2C, PRXL2A, PSAP, PSIP1, PSMA1, PSMA2, PSMA3, PSMA4, PSMA7, PSMB5, PSMB6, PSMB7, PSMB8, PSMC1, PSMC2, PSMC4, PSMC5, PSMC6, PSMD1, PSMD10, PSMD11, PSMD12, PSMD13, PSMD2, PSMD3, PSMD6, PSMD7, PSMD8, PSME2, PSME3, PSMG1, PSMG2, PSPC1, PSTPIP2, PTBP1, PTBP3, PTCD3, PTER, PTGES2, PTGES3, PTGR1, PTGS1, PTMA, PTPN1, PTPN11, PTPN12, PTPN2, PTPN23, PTPN6, PTPRA, PTPRC, PTRH2, PUF60, PUM1, PUM3, PUS1, PWP1, PXK, PYCARD, PYCR1, PYGB, PYGL, PYM1, QDPR, QKI, QRICH1, QSER1, QTRT1, QTRT2, RAB10, RAB13, RAB14, RAB22A, RAB27B, RAB35, RAB3GAP1, RAB3GAP2, RAB7A, RAB8A, RAB8B, RABEP1, RABGAP1, RABGGTA, RABGGTB, RABL6, RAC2, RACK1, RAD17, RAD23B, RAD50, RALB, RALY, RAN, RANBP1, RANBP2, RANBP6, RANGAP1, RAP1B, RAP1GAP, RAP1GDS1, RAP2B, RARS1, RARS2, RASA1, RASAL3, RBBP4, RBBP5, RBBP6, RBIS, RBM12, RBM12B, RBM14, RBM15, RBM17, RBM19, RBM22, RBM25, RBM26, RBM27, RBM28, RBM3, RBM34, RBM39, RBM6, RBM8A, RCC1, RCC2, RCL1, RCN1, RDH11, RDH13, REEP5, RELA, REPS1, REPS2, REXO2, REXO4, RFC1, RFC2, RFC3, RFC4, RFT1, RFTN1, RGS14, RHOA, RHOG, RIDA, RIF1, RIN3, RIOK1, RIOK2, RIOK3, RIOX1, RIPK1, RNASET2, RNF114, RNF126, RNF130, RNF20, RNF214, RNF40, RNH1, RNMT, RNPEP, RNPS1, ROCK1, ROCK2, ROMO1, RP2, RPA1, RPA2, RPAP3, RPF2, RPL10, RPL10A, RPL11, RPL12, RPL13, RPL14, RPL15, RPL17, RPL18, RPL18A, RPL19, RPL21, RPL22L1, RPL23, RPL23A, RPL27, RPL27A, RPL28, RPL3, RPL30, RPL31, RPL32, RPL34, RPL35, RPL35A, RPL36, RPL36AL, RPL4, RPL5, RPL6, RPL7, RPL7A, RPL7L1, RPL8, RPN1, RPN2, RPP30, RPS11, RPS12, RPS13, RPS14, RPS15, RPS15A, RPS18, RPS19, RPS2, RPS21, RPS25, RPS28, RPS3, RPS3A, RPS4X, RPS5, RPS6, RPS6KA3, RPS7, RPS8, RPS9, RPTOR, RPUSD2, RPUSD3, RRBP1, RREB1, RRM2, RRN3, RRP1, RRP12, RRP1B, RRP7A, RRP9, RRS1, RSAD2, RSBN1L, RSF1, RSL1D1, RSRC2, RSU1, RTCB, RTF1, RTF2, RTRAF, RUFY1, RUNX1, RUVBL1, RUVBL2, S100A11, S100A4, SAAL1, SAC3D1, SACM1L, SAE1, SAFB, SAFB2, SAMHD1, SAMSN1, SAP18, SART1, SART3, SBDS, SCAF11, SCAMP1, SCARB1, SCML2, SCO1, SCRIB, SCRN1, SCYL2, SDAD1, SDF2L1, SDF4, SDHA, SDHB, SEC14L2, SEC16A, SEC23IP, SEC24A, SEC24B, SEC24C, SEC31A, SEC61B, SEC63, SELENBP1, SELPLG, SENP3, SERBP1, SERF2, SERPINB1, SERPINB6, SERPINE2, SERPINH1, SETD1A, SETD3, SF1, SF3A1, SF3A2, SF3A3, SF3B1, SF3B2, SF3B3, SF3B4, SF3B5, SFPQ, SFSWAP, SGTA, SH3BGRL3, SH3BP1, SH3GL1, SH3GLB1, SH3KBP1, SHMT2, SIN3A, SKAP2, SKI, SKIC3, SKIC8, SKP1, SLAIN2, SLC12A6, SLC16A1, SLC16A3, SLC25A1, SLC25A10, SLC25A11, SLC25A21, SLC25A3, SLC25A37, SLC27A2, SLC2A1, SLC30A9, SLC33A1, SLC35B2, SLC35F6, SLC39A11, SLC40A1, SLC44A1, SLC4A1, SLC66A2, SLFN11, SLIRP, SLK, SLTM, SLU7, SLX9, SMARCA2, SMARCA4, SMARCA5, SMARCAD1, SMARCB1, SMARCC1, SMARCC2, SMARCD2, SMARCE1, SMC1A, SMC2, SMC3, SMC4, SMC5, SMIM5, SMPD4, SMPDL3B, SMS, SMU1, SMYD5, SNAP23, SNAP29, SNCA, SND1, SNRNP200, SNRNP70, SNRPA, SNRPA1, SNRPB2, SNRPC, SNRPD2, SNRPD3, SNRPE, SNRPF, SNU13, SNUPN, SNX1, SNX12, SNX17, SNX27, SNX3, SNX5, SNX6, SOD2, SON, SORD, SOS1, SPAG7, SPART, SPAST, SPATA20, SPCS1, SPCS2, SPCS3, SPECC1, SPEN, SPG21, SPN, SPNS1, SPOUT1, SPRYD4, SPTB, SPTBN1, SPTBN2, SPTLC2, SQOR, SRA1, SRBD1, SREK1, SRFBP1, SRGN, SRI, SRP14, SRP54, SRP68, SRPK2, SRPRA, SRPRB, SRR, SRRM1, SRRM2, SRRT, SRSF1, SRSF2, SRSF3, SRSF4, SRSF5, SRSF6, SRSF7, SRSF9, SSB, SSBP1, SSR1, STAP1, STARD7, STAT3, STAT5A, STAU1, STAU2, STIM1, STIM2, STING1, STIP1, STK10, STK4, STOML2, STON2, STRAP, STT3A, STT3B, STUB1, STX17, STXBP3, STXBP5, SUB1, SUCLA2, SUCLG1, SUCLG2, SUGP1, SUGP2, SUGT1, SUMF2, SUMO1, SUMO2, SUN1, SUPT16H, SUPV3L1, SURF6, SUZ12, SWAP70, SYAP1, SYK, SYNCRIP, SYNE2, SYNGR1, SYNGR2, SYNRG, SYTL4, TACC1, TAF15, TAGLN2, TALDO1, TAOK3, TARDBP, TARS1, TARS2, TATDN1, TBC1D10B, TBC1D13, TBC1D4, TBCA, TBCB, TBCC, TBCE, TBL1XR1, TBL2, TBL3, TCEA1, TCERG1, TCOF1, TCP1, TDP2, TECR, TELO2, TERF2, TEX10, TEX264, TFAM, TFB2M, TFIP11, TGFB1, TGM2, THBS1, THEM4, THEM6, THG1L, THNSL1, THOC2, THOC3, THOC5, THOC6, THOP1, THRAP3, THUMPD3, THYN1, TIA1, TIMCC, TIMELESS, TIMM10, TIMM21, TIMM44, TIMM8B, TIMM9, TIMMDC1, TIMP1, TIMP3, TIPRL, TKFC, TKT, TLN1, TM9SF2, TM9SF4, TMA7, TMCC2, TMCO1, TMED10, TMED2, TMED9, TMEM106B, TMEM109, TMEM11, TMEM209, TMEM214, TMEM33, TMEM43, TMEM63A, TMOD3, TMSB4X, TMX4, TNFAIP8, TNPO1, TNPO3, TNS1, TOMM34, TOMM70, TOP1, TOP2B, TP53RK, TPD52L2, TPI1, TPM4, TPMT, TPP2, TPR, TPST2, TPT1, TPX2, TRA2B, TRABD, TRAFD1, TRAK2, TRAP1, TRAPPC3, TRAPPC6B, TRAPPC8, TRIM10, TRIM24, TRIM25, TRIM28, TRIM56, TRIM58, TRIM65, TRIR, TRMT10C, TRMT5, TRMT6, TRNT1, TRPV2, TRUB1, TSG101, TSLIG3B, TSN, TSPO, TSR1, TST, TTC1, TTC27, TTC4, TTF2, TTK, TUFM, TUT7, TWF2, TXLNA, TXLNG, TXN, TXNDC12, TXNDC17, TXNDC5, TXNDC9, TXNRD2, U2SURP, UAP1, UBA1, UBA2, UBA5, UBA6, UBAC1, UBAP2, UBAP2L, UBE2C, UBE2H, UBE2I, UBE2J1, UBE2K, UBE2L3, UBE2M, UBE2R2, UBE2Z, UBL4A, UBL7, UBLCP1, UBR7, UBXN2A, UBXN7, UCHL3, UCK2, UFC1, UFL1, UGP2, UHRF1, UMPS, UNC119B, UNC13D, UNC45A, UPF1, UPF3B, UQCRC1, UQCRC2, UQCRQ, URB1, URB2, URI1, USE1, USO1, USP1, USP10, USP14, USP24, USP36, USP39, USP4, USP47, USP48, USP5, USP7, UTP11, UTP14A, UTP15, UTP18, UTP20, UTP25, UTP3, UTP4, UTP6, VAC14, VAMP7, VAMP8, VAPA, VAPB, VARS1, VASP, VAT1, VAV3, VBP1, VCL, VCP, VDAC1, VIM, VIPAS39, VPS16, VPS26B, VPS28, VPS29, VPS37B, VPS45, VPS4B, VTI1B, VTN, VWA5A, WAPL, WAS, WASF2, WASHC4, WASHC5, WBP11, WDFY1, WDR1, WDR11, WDR12, WDR18, WDR3, WDR33, WDR36, WDR37, WDR43, WDR44, WDR48, WDR6, WDR70, WDR74, WDR75, WDR77, WDR82, WDR89, WIPF1, WIPI1, WIZ, WRAP53, WRNIP1, XAB2, XK, XPNPEP1, XPO1, XPO5, XPO7, XRCC4, XRCC5, XRCC6, XRN2, YARS1, YARS2, YBX1, YKT6, YLPM1, YME1L1, YTHDC1, YTHDF1, YTHDF2, YTHDF3, YWHAB, YWHAE, YWHAG, YWHAQ, YWHAZ, YY1, ZC3H11A, ZC3H13, ZC3H14, ZC3H15, ZC3H18, ZC3H4, ZC3H8, ZC3HAV1, ZCCHC3, ZFP36L2, ZFR, ZMAT2, ZMPSTE24, ZMYM3, ZNF207, ZNF346, ZNF512, ZNF598, ZNF622, ZNF638, ZNHIT2, ZNRD2, ZPR1, ZRANB2, ZYX
